Paper: PMC9751218
Source: Rummagene, which extracts columns of genes from supplementary tables. Genes are given as human symbols even where the study used another organism, and not in the table's order.

Column: main.pdf-3-Mortality_factor_1
Genes (5): BAG6, C6orf47, CLIC1, GPANK1, PRB3
